Paper: PMC12433861
Gene lists read by software from the paper's tables and supplementary files (Rummagene). Names were converted to human gene symbols, whatever the organism studied; row order is not kept.

Column: fonc-15-1611007.nxml-Table_1-Reader_protein
Genes (30): TRAF1, RAB5A, ESPL1, SOCS3, HK2, TLR2, PAQR4, PHF20, PKMYT1, AXL, JAK2, LYPD1, PER1, ITGA6, RIGI, PAK5, HDAC4, FABP5, XBP1, ENO1, MAP3K8, YY1, CD274, SIRT3, SLC2A4, SNAI2, YTHDF2, ITGB1, UBE2T, JMJD8
